Paper: PMC8261504 (part 102 of 183)
Source: Rummagene, which extracts columns of genes from supplementary tables. Genes are given as human symbols even where the study used another organism, and not in the table's order.

Column: ADVS-8-2101458-s006.xlsx-S_Table_8_1_TCGA-Unnamed_64
Caption: Supporting Table 8.1  Click here for additional data file
Genes (1728): A2M, AAMDC, ABAT, ABCA12, ABCC9, ABCD1, ABCG1, ACAA1, ACADSB, ACOT6, ACP1, ACP5, ACSF3, ACSL4, ACSS2, ACSS3, ACTB, ACTN1, ACVR2B, ADAMTSL4, ADAP1, ADCY3, ADCY4, ADCY7, ADCY9, ADCYAP1, ADGRE3, ADGRF1, ADGRG6, ADGRL2, ADIPOQ, ADIRF, ADISSP, ADO, ADORA2A, ADORA2B, ADRA1A, ADRB1, ADRB2, ADSS2, AEBP1, AFAP1L2, AGER, AGO2, AGPAT5, AGT, AGTR1, AHNAK, AIMP2, AIP, AK1, AK4, AKAP12, AKR1B1, AKR1B10, AKR1C3, AKR1D1, AKT1, ALAS1, ALCAM, ALDH2, ALDH3B1, ALG14, ALG2, ALG3, AMBP, AMER3, AMPD3, ANK3, ANO1, ANO10, ANO6, ANOS1, ANP32B, ANXA1, ANXA2, ANXA3, ANXA4, AOC3, AOX1, AP1S2, APH1B, APOE, APOH, APP, AQP4, ARAF, ARHGAP15, ARHGAP18, ARHGEF6, ARID5A, ARID5B, ARL4A, ARL5A, ARNT2, ARPC1A, ARRB2, ARRDC2, ARSA, ASB10, ASB6, ASH1L, ASNS, ASPM, ASPN, ATF1, ATF4, ATF6B, ATL2, ATP10A, ATP11A, ATP11B, ATP1A2, ATP1B1, ATP5F1A, ATP6V0E2, ATP6V1H, ATP8B4, ATP9A, ATRX, AVPR1A, AXL, B3GAT3, BAAT, BACE1, BAG5, BAIAP2L1, BBOF1, BCAT1, BCCIP, BCL11B, BCL2, BCL2A1, BCL2L11, BET1, BHLHA15, BIN1, BIRC3, BIRC5, BLK, BLM, BLZF1, BMAL1, BMERB1, BMP1, BMP2, BMP2K, BNIP3L, BOP1, BPHL, BPTF, BRAF, BRCA1, BRD2, BRDT, BSCL2, BSN, BTG2, BTRC, BUB1B, BZW1, C11orf21, C16orf89, C1S, C2, C3, C8orf82, CACNA2D4, CACNB4, CADM3, CALCR, CALM2, CALM3, CALML3, CALR, CAMK1, CAMK2D, CAMK2G, CAMSAP2, CAND2, CAPG, CAPN7, CAPRIN2, CAPZA1, CARD14, CASP12, CASP2, CASP6, CAV1, CAVIN2, CBFB, CBL, CBLL1, CBS, CBX5, CBY1, CCDC181, CCDC24, CCDC38, CCDC86, CCDC90B, CCL2, CCL25, CCL5, CCN2, CCNB1, CCND2, CCNF, CCNL1, CCPG1, CCR10, CCT6B, CD163, CD1A, CD27, CD2BP2, CD33, CD38, CD3D, CD4, CD44, CD46, CD59, CD74, CD9, CD99, CDC20, CDC25B, CDC27, CDC42EP2, CDC6, CDCA3, CDCA4, CDCA8, CDH1, CDH11, CDH2, CDH5, CDK1, CDK13, CDK2, CDK2AP1, CDK4, CDK8, CDKL5, CDKN1A, CDKN1B, CEACAM1, CENPE, CENPK, CENPM, CEP290, CEP55, CEP72, CERT1, CFD, CFL2, CFP, CHAC1, CHAF1A, CHAF1B, CHD7, CHEK1, CHIC1, CHMP1B, CHRM1, CIDEB, CIDEC, CIPC, CLASP1, CLCA1, CLDN10, CLDN14, CLEC3B, CLIC4, CLIC6, CLSTN1, CLTB, CLU, CMTM2, CNKSR3, CNN1, CNN3, CNOT11, COA3, COL14A1, COL16A1, COL1A1, COL3A1, COL4A1, COL5A1, COL7A1, COL9A2, COLEC11, COPS3, COPS5, COQ8A, COX5A, COX6A2, COX6C, COX7A2, COX7B, COX7C, COXFA4L2, CPA3, CPAP, CPB1, CPNE6, CPS1, CPT1B, CPT1C, CR1, CREB3L2, CREBBP, CRIP2, CRLF1, CRLF2, CROT, CRYAB, CRYGS, CS, CSDC2, CSE1L, CSF1, CSF2, CSNK1D, CSNK2B, CSRP3, CST6, CST7, CTDSPL, CTH, CTNNB1, CTNND1, CTPS1, CTSC, CTSK, CUL5, CXADR, CXCL12, CXCL16, CXCL2, CXCL5, CXCL6, CXCL8, CXCR4, CYBB, CYLD, CYP1A1, CYP1A2, CYP27B1, CYP2S1, CYP4V2, CYTIP, DAB2, DAP3, DBT, DCAF4, DCAF7, DCK, DCLK1, DCP1B, DCP2, DCT, DDAH1, DDIT4, DDIT4L, DDR1, DDR2, DDX39B, DDX3X, DDX59, DEFB1, DENND4A, DGKA, DGKG, DGKI, DHPS, DIPK1A, DIXDC1, DKK1, DLG1, DLGAP1, DLGAP5, DLST, DMAC2L, DNAI7, DNAJA1, DNAJB1, DNAJB11, DNAJC6, DNAJC9, DNM1, DOCK1, DPP4, DPP6, DPPA3, DPYD, DSC2, DSG3, DUSP2, DUSP3, DUSP4, DUSP6, DYNLL1, E2F1, EBPL, ECHDC1, ECI2, EDC4, EEF1A1, EFEMP1, EFHC1, EFNB2, EGFL7, EGLN3, EGR4, EIF2S2, EIF3A, EIF3E, EIF3H, EIF4E, EIF4G2, ELAPOR1, ELF5, ELK1, ELL2, ELOVL1, EMG1, EMP3, ENO1, ENO3, ENTPD3, ENTPD4, ENTREP1, EP300, EPHX2, EPS8, EPSTI1, EREG, ERO1B, ERRFI1, ESD, ESRRG, ETAA1, ETNK1, ETS1, ETS2, ETV5, ETV6, EVL, EXO1, EXOC4, EXPH5, EZH1, EZH2, EZR, F12, FABP1, FABP5, FADD, FADS1, FAH, FAM135A, FAM162A, FAM20A, FAM227B, FAM3B, FAM89A, FANCI, FAS, FASLG, FASN, FBLIM1, FBN2, FBN3, FBP1, FBXO2, FBXO6, FBXO8, FBXW11, FCHO1, FCMR, FCRL1, FDFT1, FEN1, FEZ1, FEZ2, FGD2, FGF11, FGF18, FGF22, FGF3, FGF5, FGFR1, FGFR4, FHOD1, FKBP11, FKBP14, FMO3, FMOD, FNBP4, FNDC3A, FOLH1, FOS, FOXA1, FOXC2, FOXL2, FOXM1, FOXO3, FOXO4, FOXP1, FPR2, FRMD5, FSCN1, FST, FTH1, FTL, FURIN, FUS, FUT6, FXN, FXYD2, FXYD6, FYN, FZD1, FZD4, FZD7, FZR1, G0S2, G6PD, GAA, GABBR2, GABRA5, GABRD, GABRR1, GALC, GALE, GALM, GALNT10, GALNT12, GALNT3, GALNT6, GALNT8, GAMT, GAPDH, GAPVD1, GAS1, GATM, GBA3, GC, GCHFR, GDF15, GDPD3, GEM, GET1, GFER, GFRA1, GGT5, GGT7, GH1, GHRHR, GIN1, GINS1, GJA5, GJA8, GJB3, GLI2, GLIPR1, GLRA1, GLRX2, GLS, GLYAT, GMFB, GMNN, GMPR, GNA13, GNAI2, GNAS, GNB1, GNB4, GNG2, GNL1, GNL3, GNMT, GNPDA1, GOT2, GP1BB, GPAM, GPNMB, GPR101, GPR15, GPR18, GPR39, GPRC5A, GRHL3, GRK3, GRN, GSN, GSTA4, GSTM3, GSTM5, GSTO1, GSTP1, GTF2F1, GTF2H2, GTF2H4, GTF2H5, GTF3A, GUCA2B, GUCY1B1, GUCY2F, H2AC18, H2AC4, H2AC8, H2AJ, H2AX, H2BC11, H2BC13, H2BC15, H2BC21, H2BC5, H3C15, H3C4, H4C2, H4C4, H4C6, HAND1, HAUS6, HBB, HBEGF, HCLS1, HDAC1, HDAC9, HEATR4, HELLS, HERC6, HGD, HGF, HGSNAT, HIPK1, HIPK2, HK2, HLA-DMA, HLA-DMB, HLA-DOB, HLA-DPB1, HLA-DRA, HLA-DRB3, HLA-F, HLA-G, HMGA1, HMGB2, HMGCR, HMGCS2, HMOX1, HNRNPF, HOMER1, HOMER3, HOXA9, HOXB1, HOXC12, HOXC6, HOXD10, HOXD8, HPCAL1, HPS4, HS3ST3A1, HS3ST3B1, HSD11B1, HSF2BP, HSP90AA1, HSP90AB1, HSPA1B, HSPA4L, HSPA9, HSPBP1, HYAL1, HYOU1, ICAM1, ICAM2, ID1, ID3, ID4, IDH1, IDS, IFIT1, IFIT2, IFIT3, IFIT5, IFITM1, IFITM3, IFNA1, IFNLR1, IGF2BP2, IGF2R, IGFALS, IGFBP3, IGFL1, IGLL1, IGSF3, IGSF8, IKBKB, IKBKE, IL15, IL17RB, IL18, IL1R1, IL1R2, IL27RA, IL2RG, IL4R, IL6, IL6ST, IL7R, ILRUN, IMMT, IMP4, IMPA1, ING1, INHBB, INHBC, INO80D, INSR, IQGAP1, IQGAP3, IRAG2, IRF2, IRF7, IRF8, IRS2, ISG20, ITGA1, ITGA2B, ITGA4, ITGA5, ITGA9, ITGAV, ITGB2, ITGB3, ITGB5, ITGB8, ITPA, ITPR1, ITPR2, ITPR3, ITPRIPL2, IVNS1ABP, JAG1, JDP2, JMJD1C, JMJD7, JUN, JUND, KANK2, KANK3, KAZN, KCNAB3, KCNB1, KCNE5, KCNJ15, KCNJ2, KCNJ9, KCNS3, KCTD4, KDM2A, KDSR, KIAA0408, KIAA0586, KIAA1549L, KIF18B, KIF20A, KIF23, KIF2C, KIF5A, KLC1, KLF2, KLF3, KLF4, KLF6, KLHDC8B, KLHL21, KLK8, KLRC3, KLRK1, KMT5B, KPNA2, KRT14, KRT16, KRT26, KRT36, KRT8, KRTDAP, KXD1, LAMA1, LAMA3, LAMA5, LAMB3, LAMC1, LAMC3, LAMTOR3, LAPTM5, LARGE2, LARS2, LBP, LCK, LCN2, LCP2, LEPR, LGALS3BP, LGALS8, LGMN, LHFPL6, LIG1, LIG4, LILRA2, LIMCH1, LIN37, LIN7B, LIPE, LIPF, LIPG, LOC647264, LONP2, LPA, LPAR3, LPAR6, LPIN1, LPL, LRATD1, LRFN5, LRP2, LRP4, LRRC17, LRRN1, LSM4, LSM7, LSR, LST1, LTA, LTBP3, LTC4S, LY6E, LY75, LYN, LYSMD2, M6PR, MACF1, MAD2L1, MAGEL2, MAGI2, MAGI3, MAGT1, MAL, MAL2, MAN1C1, MAN2B1, MAOB, MAP1LC3A, MAP2, MAP2K1, MAP2K6, MAP2K7, MAP3K14, MAP3K2, MAP4K1, MAP4K2, MAPK1, MAPK10, MAPK14, MAPK3, MAPKAP1, MAPKAPK2, MAPKAPK3, MAPT, MARK2, MAT1A, MATN2, MAVS, MAX, MAZ, MCAT, MCL1, MCM3, MCM5, MCM6, MCM7, MCOLN2, MCTS1, MDK, ME1, MECOM, MED17, MED21, MEF2C, METTL8, MFAP5, MFF, MFGE8, MFNG, MFSD12, MFSD2B, MGARP, MGAT1, MGAT4A, MGP, MID1IP1, MLLT11, MME, MMP2, MMP7, MMP8, MMP9, MMRN1, MMUT, MNDA, MOAP1, MOB1A, MOB3B, MOCS2, MOG, MOSMO, MPDU1, MPG, MPO, MPZL2, MRGPRF, MRPL27, MRPL9, MS4A7, MSH2, MSX1, MT-ND6, MT2A, MTAP, MTARC1, MTBP, MTERF4, MTMR2, MTMR9, MTNR1A, MTSS1, MUC19, MVD, MX1, MX2, MYB, MYC, MYCBP, MYCN, MYH11, MYH14, MYH3, MYH4, MYL12B, MYOT, N4BP2L2, NABP1, NADK2, NAE1, NAV2, NCALD, NCAM1, NCAPH, NCAPH2, NCF2, NCF4, NCK1, NCOA3, NDRG1, NDRG2, NDST1, NDUFA1, NDUFA7, NDUFB10, NDUFB6, NDUFV2, NECAP1, NEDD1, NEDD4L, NEK2, NEO1, NET1, NEUROD2, NF1, NFAM1, NFATC3, NFATC4, NFE2L2, NFIB, NFKB1, NFKB2, NFKBIZ, NFX1, NFXL1, NFYA, NGF, NHERF1, NID1, NKAIN1, NKX2-1, NKX6-1, NLE1, NLK, NMT2, NNMT, NOAZFP, NOCT, NOL8, NOTCH2, NOTCH3, NPBWR2, NPC2, NPEPPS, NPPB, NR1D2, NR2C2, NR3C1, NR4A1, NR5A2, NRCAM, NREP, NRIP1, NRSN1, NSMCE2, NT5C3A, NT5E, NUDCD2, NUDT1, NUDT16L1, NUDT4B, NUP107, NUP153, NUP205, NUP210, NUP54, NUP62, NUP93, NUTM2B, NXF1, NXN, OAS1, OAS3, ODF2, OLIG1, OR2S2, OR7C2, OR9A2, ORC2, ORC6, ORM1, OSBPL7, OSER1, P2RY11, P2RY14, PAICS, PAK1, PALLD, PAM16, PAPOLA, PAPPA, PARD6G, PAX7, PAXIP1, PBK, PCCA, PCCB, PCDH1, PCDH7, PCDHGA5, PCK2, PCM1, PCNA, PCSK6, PDCD11, PDE4DIP, PDE6C, PDE7A, PDGFRA, PDGFRB, PDIA6, PDK1, PDLIM3, PDP1, PDPK1, PDPN, PDXP, PDZD2, PDZK1, PEBP1, PEDS1-UBE2V1, PELI1, PER3, PEX14, PEX19, PEX6, PF4, PFKL, PFN1, PGM1, PGRMC2, PHACTR1, PHC1, PHLDA1, PHLDA3, PHYHIPL, PHYKPL, PIAS4, PIBF1, PICALM, PIH1D2, PIK3CA, PIK3CD, PIK3CG, PIK3R1, PIK3R2, PIK3R3, PIM2, PIP5K1A, PITHD1, PITPNA, PITPNC1, PITX1, PKN3, PKP1, PLA1A, PLA2G15, PLA2G2F, PLA2G4A, PLA2G4F, PLA2G7, PLAC1, PLAC8, PLAG1, PLAGL1, PLAU, PLAUR, PLCE1, PLCG1, PLCG2, PLCZ1, PLEKHA6, PLG, PLK1, PNP, PNPO, POGZ, POLA2, POLD3, POLD4, POLR1C, POLR2A, POLR2B, POLR2F, POLR2H, POLR2I, POLR3B, POMC, POMP, PON3, POSTN, POU2AF3, POU3F1, PPARA, PPAT, PPFIBP1, PPFIBP2, PPM1D, PPM1F, PPP1R12B, PPP1R13B, PPP2CA, PPP2R1B, PPP2R2A, PPP3CA, PPP5C, PRC1, PRDM7, PRDX3, PRKAB1, PRKACA, PRKACB, PRKACG, PRKAR1B, PRKCB, PRKCD, PRKCE, PRKCG, PRKCH, PRKCSH, PRKCZ, PRM1, PROS1, PRPF38B, PRPF8, PRPH, PRPSAP1, PRR15, PRR3, PRRC2A, PRX, PRXL2C, PSAT1, PSIP1, PSMA1, PSMA3, PSMB1, PSMB10, PSMB2, PSMB4, PSMB5, PSMB7, PSMB9, PSMC2, PSMC3, PSMC6, PSMD12, PSMD13, PSMD6, PSMD8, PSMD9, PSME1, PSME2, PSMF1, PTDSS1, PTGDS, PTGER3, PTGER4, PTGFR, PTGR3, PTGS1, PTK2B, PTN, PTP4A2, PTP4A3, PTPA, PTPN11, PTPN2, PTPN6, PTPN7, PTTG1, PTTG2, PUM1, PWWP3B, PXYLP1, QDPR, QKI, R3HDM2, RAB11A, RAB11FIP2, RAB27A, RAB34, RAB4A, RAC2, RAD51, RAD51AP1, RAD51B, RAD51C, RAE1, RAI2, RAMP2, RAN, RANBP3, RAP2B, RARA, RARG, RARS1, RASGRF1, RASGRP4, RASSF5, RASSF8, RB1, RBBP4, RBPMS, RBX1, RCAN2, RCBTB1, RCOR1, RDH10, RDH11, RDH5, REG3A, REL, RELA, RELB, RELN, RESF1, RET, REV1, RFC2, RFC4, RFC5, RGCC, RGS19, RGS2, RGS6, RHBDF1, RHOB, RHOBTB3, RHOH, RIDA, RIN2, RIPOR2, RLN3, RNASE3, RNASE4, RNF114, RNF144A, RNF4, RNF7, ROPN1, ROR1, RP1, RPA3, RPIA, RPL10, RPL13, RPL17, RPL18, RPL18A, RPL19, RPL27A, RPL37A, RPL39L, RPN2, RPS14, RPS19, RPS27, RPS3A, RPS6, RPS6KA1, RPS6KA3, RPS6KA5, RPSA, RPTN, RRAS, RRM1, RSRP1, S100A1, S100A10, S100A11, S100A8, S100PBP, SAC3D1, SALL3, SAP18, SAP30, SARAF, SASH3, SATB1, SBSPON, SC5D, SCAMP1, SCG5, SCN3A, SCN3B, SCN5A, SDC3, SDHA, SEC14L2, SECISBP2L, SEL1L3, SELE, SELENBP1, SERPINA1, SERPINB2, SERPING1, SERTAD2, SF3B1, SFRP2, SFRP4, SGK1, SGMS1, SGO1, SH2D1A, SH2D3C, SH3GL3, SH3PXD2A, SHC1, SHC3, SHMT2, SIRT4, SIX1, SKIC8, SKIL, SKP1, SLAMF7, SLC12A2, SLC16A7, SLC16A9, SLC17A7, SLC18B1, SLC1A3, SLC1A4, SLC1A5, SLC24A3, SLC25A12, SLC25A19, SLC25A37, SLC25A4, SLC25A44, SLC26A1, SLC26A2, SLC29A1, SLC2A4, SLC30A3, SLC35E1, SLC38A5, SLC39A10, SLC3A2, SLC44A2, SLC44A3, SLC48A1, SLC4A3, SLC5A3, SLC5A6, SLC7A5, SLC8B1, SLC9A9, SLCO2A1, SLF1, SLFN12, SLIT1, SLIT2, SLITRK4, SLITRK6, SMAD3, SMAD4, SMARCA4, SMARCD2, SMC4, SMN1, SMR3A, SNAI2, SNCA, SNRPB, SNRPE, SNU13, SNX12, SNX13, SNX14, SNX22, SNX4, SOCS2, SOCS3, SOD1, SOD2, SORBS1, SORCS3, SOWAHA, SOX3, SP1, SPA17, SPAG1, SPANXA1, SPARC, SPATS2L, SPC25, SPG11, SPIDR, SPINK5, SPOPL, SPPL3, SPRED1, SRC, SRD5A1, SRGN, SRI, SRM, SRPK2, SRPX, SRRT, SRSF10, SRSF4, SRSF7, SSBP1, SSH1, ST14, STAMBP, STAP1, STAT6, STC1, STEAP2, STIM1, STK17A, STK17B, STOM, STX2, STXBP2, SULT1C2, SUN1, SURF4, SVIL, SWAP70, SYCP2, SYF2, SYNGR1, TAC4, TACC3, TACR3, TACSTD2, TAF13, TAF1D, TAP1, TAS2R13, TASL, TBC1D1, TBX3, TCF3, TCF7L2, TCFL5, TCOF1, TDO2, TEAD4, TEKTIP1, TENT4A, TES, TESK1, TET1, TEX9, TFAP2A, TFAP2B, TFF1, TFF3, TFPI2, TGFB1I1, TGFB3, TGFBI, TGFBR3, TGIF1, TGIF2, TGM2, THEM4, THEMIS2, THRSP, THSD7A, TIGD3, TIMM10B, TIMM13, TIMM17A, TIMM23, TIMP1, TIMP3, TIMP4, TIPIN, TJP1, TJP2, TK2, TLE2, TLNRD1, TLR2, TM4SF4, TM4SF5, TMCC2, TMEFF1, TMEM106C, TMEM135, TMEM50A, TMPRSS11E, TMTC1, TNFAIP2, TNFAIP3, TNFRSF12A, TNFRSF14, TNFRSF1A, TNFSF10, TNNT2, TNPO3, TNS3, TOB1, TOM1, TOP1, TOP2A, TOP6BL, TOX, TP53, TP63, TPM1, TPM3, TPO, TRA2A, TRAF3, TRAF3IP2, TRAF3IP3, TRAF6, TRAF7, TRAP1, TREML2, TRH, TRIB1, TRIB2, TRIB3, TRIM14, TRIM23, TRIM33, TRIM52, TRIM68, TRIO, TRIP6, TRNT1, TSC22D4, TSHZ1, TSPAN13, TSPAN14, TSPAN31, TSPYL5, TTC27, TTC3, TTC7A, TTK, TTLL12, TTN, TUBA3C, TUBB, TUBB2A, TUBB6, TUFT1, TXNDC5, TYMS, UACA, UBA52, UBA7, UBASH3A, UBB, UBE2E3, UBE2G1, UBE2I, UBE2J1, UBE2M, UBE2N, UBE2S, UBL3, UBR3, UBR4, UBR5, UCHL1, UCK1, UFC1, UGCG, UGT1A3, UGT1A5, UGT8, UPB1, UQCRC1, USP1, USP18, USP20, USP24, USP36, UTP18, UTP25, UTS2B, VAMP4, VARS1, VAV1, VCPKMT, VDAC2, VEGFA, VEGFB, VEPH1, VEZF1, VIL1, VIM, VIPR1, VMA21, VOPP1, VPS36, VPS37C, VPS50, VPS53, VRK1, VSIG2, VWA5A, VWF, WAS, WASF2, WDR77, WFDC2, WIPI2, WLS, WNK1, WNT10B, WNT5B, WRAP53, WTIP, WWC1, WWTR1, XAF1, XIAP, XPA, XPO6, XRCC5, YES1, YKT6, YRDC, YWHAE, YWHAZ, ZBTB16, ZBTB35, ZCCHC12, ZCCHC13, ZFAND2A, ZFP36L1, ZFP36L2, ZFP41, ZFP64, ZFX, ZIC1, ZNF134, ZNF207, ZNF217, ZNF219, ZNF358, ZNF367, ZNF385A, ZNF444, ZNF45, ZNF555, ZNF560, ZNF580, ZNF646, ZNF7, ZNF703, ZNF777, ZNRF3, ZSCAN25, ZSCAN9, ZW10

Column: ADVS-8-2101458-s006.xlsx-S_Table_8_1_TCGA-Unnamed_65
Caption: Supporting Table 8.1  Click here for additional data file
Genes (1688): AADAC, ABCA2, ABCA4, ABCB1, ABCB6, ABCE1, ABCF3, ABL1, ACAA2, ACCS, ACHE, ACKR3, ACLY, ACOD1, ACOX2, ACTA1, ACTA2, ACVR1B, ACVR2B, ADAM10, ADAMTS5, ADAMTS9, ADAT1, ADCY6, ADCYAP1R1, ADD1, ADH1C, ADH7, ADM, ADNP, ADORA1, ADORA2B, ADRB2, AEN, AFTPH, AGFG1, AGPAT3, AGPS, AGXT, AHCY, AHR, AIM2, AJM1, AJUBA, AK1, AK5, AKAP10, AKR1C1, AKR1C4, AKR7A2, ALCAM, ALDH1A2, ALDH3B2, ALDOA, ALKBH7, ALOX15, ALOX5, ALOX5AP, AMD1, AMIGO1, AMIGO2, ANAPC1, ANAPC16, ANLN, ANXA2, ANXA3, ANXA8L1, AP1M1, AP2M1, AP2S1, APC, APCS, APEX1, APH1A, APOBEC3B, APOBEC3H, APOD, AQP10, AQP7, ARAF, ARAP3, AREG, AREL1, ARF6, ARGLU1, ARHGAP25, ARHGDIA, ARHGDIB, ARHGEF1, ARHGEF25, ARHGEF3, ARL4C, ARMC9, ARNT, ARPC4, ART3, ASNS, ASPH, ASTL, ATF3, ATF6, ATL3, ATP10D, ATP13A2, ATP13A3, ATP1A2, ATP1B1, ATP2A3, ATP5F1A, ATP5MF, ATP5PF, ATP6AP1, ATP6V1G3, ATPSCKMT, ATR, ATXN10, AURKA, AVPR1A, AXIN2, AXL, B3GALT4, B3GAT1, B4GALT1, BAG1, BAG6, BAMBI, BASP1, BAZ1A, BBS7, BCAR3, BCL11A, BCL2, BCL2L11, BHLHA15, BHLHE40, BICC1, BIN1, BIRC2, BIRC3, BLOC1S6, BMP1, BMP2, BMP6, BMP7, BMX, BOK, BOLL, BRD1, BRD4, BRD9, BSPRY, BST1, BTAF1, BTG1, BTN3A3, BZW2, C11orf52, C12orf42, C19orf38, C1R, C2, C20orf96, C3, C4BPA, C5orf15, C5orf22, C8G, C9orf72, CA12, CA2, CA5B, CACNA1D, CACNA2D3, CADM1, CALM2, CALML5, CALU, CAMK2G, CAMK4, CAMLG, CAMP, CAND1, CAPG, CAPN2, CAPRIN2, CARD10, CARHSP1, CARS1, CASP2, CASP3, CASP7, CASP8, CASP9, CAT, CAV2, CAVIN1, CBLB, CBLC, CBR3, CBX3, CBX4, CCDC69, CCDC71L, CCDC80, CCDC93, CCKBR, CCL1, CCL15, CCL19, CCL2, CCL23, CCL26, CCL4, CCL4L1, CCL7, CCN1, CCN5, CCNA1, CCNB1, CCND1, CCND2, CCNH, CD164, CD24, CD247, CD248, CD2BP2, CD36, CD37, CD38, CD3E, CD55, CD5L, CD68, CD7, CD70, CD79A, CD8A, CDC14B, CDC25B, CDC25C, CDC27, CDC42, CDC42BPA, CDC7, CDCA4, CDH5, CDK1, CDK18, CDK2, CDKN1B, CDKN1C, CEBPB, CEBPD, CELF2, CENPF, CENPQ, CENPU, CEP128, CEP15, CEP55, CEP63, CERK, CFAP418, CFLAR, CFP, CGN, CHCHD5, CHFR, CHMP2B, CHST2, CHSY3, CHUK, CIBAR1, CITED4, CKAP4, CKS1B, CKS2, CLCC1, CLCN3, CLDN8, CLEC2D, CLEC4A, CLEC9A, CLIC3, CLIC4, CLIP4, CLK1, CLU, CMAS, CNDP2, CNN3, CNTN2, COL10A1, COL11A2, COL13A1, COL19A1, COL1A1, COL2A1, COL3A1, COL4A1, COL4A6, COL5A1, COL6A1, COL8A1, COL9A3, COLGALT1, COMMD1, COMP, COMTD1, CORIN, COX15, COX17, COX6B1, COX7B, COXFA4L3, CPQ, CPT2, CR1L, CRABP1, CRABP2, CREBRF, CRHR1, CRIP1, CRIPTO, CRK, CRLF1, CRMP1, CRY1, CRY2, CRYAA, CRYAB, CSAD, CSNK1E, CSPG4, CSRP1, CST6, CSTB, CSTF1, CTBP1, CTNNAL1, CTPS2, CTSE, CTSF, CTSL, CTTN, CUL1, CUX2, CX3CL1, CX3CR1, CXADR, CXCL1, CXCL11, CXCL14, CXCL2, CXCL6, CYB5A, CYB5B, CYB5R1, CYFIP2, CYP11B1, CYP26A1, CYP26C1, CYP2B6, CYP4F2, CYP51A1, CYP7A1, CYTH4, DAPK2, DAXX, DBF4, DBP, DCAF1, DCAF10, DCK, DCLRE1C, DCTN1, DDC, DDIT3, DDX17, DDX19B, DDX31, DDX39A, DDX3Y, DDX49, DEFB126, DENND4A, DENND5A, DEPTOR, DERL1, DGCR2, DGKH, DGKI, DHFR, DHRS2, DHRS3, DHX38, DIP2C, DIPK1B, DIRAS1, DKC1, DKK4, DLC1, DLG3, DLG4, DLGAP5, DLK1, DLX5, DMC1, DMTN, DNAAF5, DNAJB5, DNAJC21, DNAJC5G, DNASE2B, DNM1L, DNMT1, DNPH1, DOCK10, DOCK3, DOK1, DOLPP1, DPEP3, DPF3, DPH5, DPYSL3, DR1, DRG2, DSC2, DST, DTL, DTNBP1, DUSP1, DYNLL1, E2F5, E2F8, EAF2, ECH1, ECHDC1, ECHDC2, ECM1, ECRG4, EEF1A2, EEF1D, EFEMP1, EFHD2, EGFR, EGR1, EGR3, EHD1, EHF, EIF2AK1, EIF2AK2, EIF3E, EIF4A1, EIF4A3, EIF4G3, EIF5, ELAVL4, ELF4, ELN, ELOC, ELOVL2, EMC9, EMP1, EMP3, EN1, EN2, ENO2, ENO3, ENOSF1, ENPP4, ENTPD3, ENTREP3, EOGT, EP300, EPB41L1, EPB41L2, EPCAM, EPDR1, EPHA4, EPRS1, EPS8, ERBB3, EREG, ERG28, ERI1, ESAM, ESM1, ETNK1, ETS2, ETV2, ETV4, EVPL, EXOC6B, EXOSC2, EZH2, F2RL1, F3, FA2H, FABP4, FAM120A, FAM149A, FAM162A, FAM167A, FAM241B, FAM81B, FANCG, FANCI, FAP, FARSA, FAS, FASTKD3, FBLN1, FBLN2, FBLN5, FBN1, FBXO4, FBXO46, FCER2, FCGBP, FCGR2A, FCGR2C, FDFT1, FES, FGA, FGD4, FGF1, FGF23, FGF8, FHL2, FILIP1L, FKBP1A, FKBP3, FKBP4, FLG, FLT3, FOSB, FOSL1, FOXO1, FOXO3, FPR1, FRAT2, FTL, FTSJ1, FUS, FUT6, FUT8, FZD5, FZR1, G2E3, G3BP2, G6PC1, GAB1, GABARAPL1, GABRA6, GABRR2, GADD45A, GAGE2C, GALC, GALE, GAPDH, GARIN2, GAS2L3, GBP1, GCDH, GCG, GCK, GCNT1, GDF10, GDF15, GDI2, GDNF, GDPD3, GEN1, GFPT1, GFUS, GGH, GGT1, GGT6, GH2, GIPC1, GJA1, GJA8, GJB2, GJC1, GLA, GLI2, GLRX, GLUL, GMFB, GNA11, GNAI1, GNAI3, GNAQ, GNB2, GNG12, GNG2, GNL3L, GNPDA2, GNPTG, GOLGA2, GOT1, GP1BB, GP2, GPC3, GPI, GPM6B, GPR101, GPR176, GPR50, GPR63, GPSM1, GPSM2, GPX2, GRB2, GRIA3, GRID2, GRIN2B, GRK1, GRK5, GRPEL1, GSAP, GSDME, GSE1, GSN, GSTA2, GSTK1, GSTM2, GTF2F2, GTF2H3, GTF3C1, GYG2, GYPB, GZMK, H1-2, H2AC18, H2AC20, H2AC6, H2AC7, H2AX, H2BC13, H2BC14, H2BC15, H3-3B, H4C1, H4C16, H4C3, H4C6, H4C8, HABP4, HACD2, HADH, HADHA, HAS1, HAUS6, HBE1, HBEGF, HBS1L, HBZ, HCFC2, HDAC2, HDAC9, HEBP2, HECW2, HEMK2, HERC5, HERC6, HERPUD1, HES1, HEY1, HGD, HGF, HINT1, HLA-DMA, HLA-DPA1, HLA-DPB1, HLA-DQA1, HLA-E, HLX, HMBS, HMGB2, HMGCL, HMGCR, HNF4A, HNRNPC, HNRNPH1, HOXA9, HOXC4, HRAS, HS3ST3A1, HSD17B12, HSPA14, HSPA4L, HSPA8, HSPB8, HSPD1, HSPE1, HTRA1, HYAL1, ICAM1, ICAM4, IER2, IER5, IFI16, IFI27, IFI44L, IFIH1, IFIT3, IFIT5, IFITM2, IFNA1, IFNA13, IFNE, IFNGR1, IFRD2, IFT74, IGF1, IGF1R, IGF2BP2, IGF2R, IGFBP1, IGFBP2, IGFBP3, IGFBP4, IGFBP6, IKZF3, IL10RB, IL15, IL17RE, IL1A, IL1RAP, IL2, IL21R, IL22RA2, IL23A, IL2RG, IL3RA, IL4, IL4I1, IL6, IL7, IL7R, IMPDH1, INHBA, INMT, INPP1, INPP4B, INS, INSIG2, INTS3, IP6K2, IRAK4, IRF5, IRGM, IRS2, ISCA1, ISOC1, ITGA2, ITGA6, ITGAE, ITGAV, ITGB1, ITGB6, ITIH2, ITIH5, ITPR3, JAG1, JCHAIN, JHY, JMJD1C, JPT1, JUN, KANK4, KAT8, KATNBL1, KCNC2, KCNIP3, KCNJ3, KCNK12, KCNK3, KCNK5, KDELR2, KDM1A, KDM5A, KDM7A, KICS2, KIF12, KIF14, KIF2C, KIFC1, KIR2DL1, KISS1R, KLF6, KLHDC10, KLHL24, KLHL29, KLHL7, KLRD1, KLRK1, KMO, KPNA2, KRAS, KRT12, KRT13, KRT15, KRT18, KRT8, KYAT1, LAMA2, LAMA4, LAMA5, LAMB3, LAMC2, LAMP5, LAPTM5, LASP1, LBH, LCK, LDHB, LDLRAD4, LEP, LEPROT, LGALS2, LGALS3BP, LGMN, LIAS, LIG4, LILRB4, LIMCH1, LIMK1, LIN37, LINS1, LITAF, LMCD1, LMF1, LMNA, LMO1, LMO7, LOXL1, LPIN1, LPL, LPP, LRFN2, LRIG1, LSM10, LSM6, LTBP3, LTF, LUM, LXN, LY86, LYZ, MACF1, MAD1L1, MAD2L1, MAF, MAFF, MAL2, MAML1, MAOA, MAP1LC3B, MAP2K1, MAP2K2, MAP3K1, MAP4K3, MAP4K4, MAP7D1, MAPK1, MAPK4, MAPK7, MAPK8, MAPKAPK2, MAPKAPK3, MARCKS, MARVELD1, MAST4, MAT1A, MBNL3, MBP, MCF2, MCM10, MCM2, MCM3, MCM4, MDK, MED1, MED10, MED4, MEF2D, MET, METTL6, MEX3C, MGAT2, MGP, MGRN1, MGST1, MICAL3, MICB, MID1IP1, MITF, MMD, MMP12, MMP14, MMP16, MMP8, MNT, MOB1A, MOBP, MOG, MOGAT1, MPO, MPPED1, MPZL2, MRC1, MRPL17, MRPS16, MRPS17, MRPS30, MS4A4A, MSH3, MSMO1, MSRA, MT1F, MTA1, MTFR2, MTOR, MTSS1, MTX1, MUC15, MUC17, MUC7, MUSK, MVD, MX2, MXD4, MXI1, MYBL2, MYBPC3, MYC, MYCBP2, MYEOV, MYH1, MYH9, MYL4, MYL9, MYO18A, MYO6, MYO7A, MYO9B, MYOD1, MYRF, N4BP1, N4BP2, NAP1L1, NARS2, NAT1, NAT9, NAV1, NBEAL2, NBR1, NCAPD2, NCAPG2, NCAPH2, NCSTN, NDC80, NDUFA1, NDUFA9, NDUFB7, NDUFC1, NDUFS1, NDUFS8, NDUFV1, NEFL, NEK1, NEK2, NEK3, NEK4, NEUROD1, NFATC2, NFE2L2, NFIB, NFKB2, NFYB, NIPSNAP3B, NISCH, NLGN1, NME2, NMT1, NOP14, NOSIP, NOTCH4, NOXRED1, NPBWR1, NPIPB3, NPR3, NPVF, NQO1, NR1D1, NR1H3, NR2C1, NRARP, NRAS, NSL1, NT5DC2, NT5E, NTMT1, NTS, NTSR2, NUAK1, NUCKS1, NUDT4, NUDT6, NUP133, NUP210, NUP50, NUPR1, NUSAP1, OAS1, OAS2, OAZ3, OCEL1, ODC1, ODF2, OGFRL1, OGG1, OLFM1, OPTN, OR10R2, OR2A14, OR4D2, OR4M2, OR52E2, ORC4, ORC5, ORC6, OSER1, OSGIN2, OSM, OSMR, OVOL2, P2RY14, P4HA1, PABPC4L, PACSIN2, PADI3, PADI4, PAICS, PAK1IP1, PAMR1, PAPOLA, PAQR4, PAQR7, PARD6B, PARP14, PARVA, PASK, PATJ, PBX3, PC, PCF11, PCK1, PCK2, PCOLCE2, PCSK2, PCSK5, PDCD10, PDCD11, PDCD1LG2, PDE4A, PDE4DIP, PDE6D, PDE8A, PDGFRA, PDGFRB, PDHA2, PDK1, PDLIM7, PDPK1, PELI2, PELP1, PF4V1, PGD, PGM1, PHAX, PHF1, PHF20L1, PHLDA2, PHLDB1, PHLDB2, PI4KB, PIAS4, PICALM, PICK1, PIGH, PIGO, PIGV, PIH1D2, PIK3CD, PIK3CG, PIK3R1, PIK3R5, PIM1, PIMREG, PIP4K2A, PITPNM1, PITX2, PKIA, PKLR, PKP2, PKP3, PLAT, PLAU, PLCB2, PLCB4, PLCG1, PLCG2, PLCXD1, PLEC, PLEK, PLEKHG3, PLEKHO2, PLIN3, PLK2, PLK4, PLOD1, PLPPR2, PLPPR4, PLS1, PLVAP, PMAIP1, PMP22, PNOC, POLB, POLE, POLI, POLR1B, POLR2C, POLR2I, POLR2J, POLR2K, POLR3C, POLR3E, POLR3K, PON2, POU1F1, POU2F1, PPAN, PPARGC1A, PPAT, PPID, PPIH, PPP1CA, PPP1R14B, PPP1R1A, PPP1R2, PPP2CB, PPP2R5A, PPP4R2, PRAME, PRCC, PRDX1, PREX2, PRKAA2, PRKAB2, PRKACB, PRKAG3, PRKCA, PRMT2, PRODH, PROM1, PROM2, PROS1, PROSER2, PRPS1, PRRC1, PRRC2C, PRSS23, PSENEN, PSMA2, PSMA3, PSMA4, PSMA7, PSMB10, PSMB3, PSMB5, PSMB8, PSMC1, PSMC3, PSMC4, PSMD1, PSMD10, PSMD13, PSMD6, PSMD9, PSME1, PSMF1, PSPH, PTBP1, PTEN, PTGDR2, PTHLH, PTK2B, PTPDC1, PTPN1, PTPN6, PTPRC, PTPRD, PTPRJ, PTPRR, PTTG1, PUM3, PVALB, PXMP4, PXYLP1, PYCARD, QDPR, R3HDM2, RAB1A, RAB27B, RAB33A, RAB3IL1, RAB5IF, RABAC1, RABGAP1L, RAC3, RAD50, RAD51, RAD51C, RAE1, RAMAC, RAMP3, RAN, RASAL2, RASGRF1, RASGRF2, RASGRP1, RASSF1, RB1, RBBP7, RBFA, RBL1, RBM4, RBMS1, RBX1, RCL1, RCN1, RECK, REEP3, RELA, RELB, RETREG2, RFC3, RFC4, RFK, RFTN1, RGS1, RGS10, RGS20, RGS5, RHBDF1, RHOA, RHOB, RHOJ, RHPN1, RIMS3, RIN2, RINT1, RIOK3, RIPK1, RMI2, RNASEH1, RNF126, RNF181, RNF19B, RNFT2, RNPS1, ROBO1, ROCK2, ROR1, RPL10A, RPL11, RPL18A, RPL19, RPL21, RPL23, RPL27A, RPL28, RPL35A, RPL36, RPL7, RPRD2, RPS16, RPS19, RPS21, RPS27A, RPS6KA1, RPS6KA2, RPS6KB1, RPS6KC1, RPS8, RPTOR, RRM2, RRP1B, RSU1, RUFY3, RUNX1, S100A13, S100A8, SAA1, SAMD9, SAP30BP, SC5D, SCARB1, SCD, SCFD2, SCGB3A2, SCP2, SCT, SDCBP, SDHA, SDHC, SEC14L3, SEC14L4, SEC61G, SELENON, SELENOT, SEMA3C, SEMA5A, SEPSECS, SERGEF, SERPINE1, SERPINF1, SERPINH1, SERTAD1, SERTAD2, SESN1, SEZ6, SF1, SFN, SFPQ, SFXN1, SH2B2, SH3BP2, SH3TC2, SHC1, SHISAL1, SHMT2, SIM2, SIN3A, SKP1, SKP2, SLAMF9, SLBP, SLC12A9, SLC16A6, SLC16A7, SLC1A1, SLC1A4, SLC20A1, SLC22A23, SLC22A4, SLC23A2, SLC25A20, SLC25A4, SLC25A5, SLC25A53, SLC26A2, SLC26A6, SLC27A2, SLC27A6, SLC2A3, SLC2A5, SLC2A9, SLC30A1, SLC30A3, SLC33A1, SLC35A1, SLC35A5, SLC35B2, SLC38A3, SLC38A7, SLC39A12, SLC3A1, SLC45A3, SLC46A3, SLC4A1, SLC4A4, SLC67A1, SLC9A8, SLIT3, SMAD1, SMAD3, SMAD6, SMARCA4, SMARCD2, SMC4, SMIM14, SMIM3, SMNDC1, SMPDL3B, SMURF1, SNAI1, SNAI2, SNAP25, SNCA, SNCG, SNRNP48, SNRPE, SNU13, SNX2, SNX5, SOCS1, SOCS2, SOD2, SORBS2, SORD, SORL1, SOS2, SOX13, SOX17, SOX2, SOX9, SPAG1, SPAG4, SPAG5, SPATA2, SPATS2L, SPC25, SPDEF, SPI1, SPIC, SPINT2, SPOCK1, SPOPL, SPP1, SPRED2, SPSB1, SPTAN1, SPZ1, SQSTM1, SRPK1, SRRM2, SRRT, SRSF1, SRSF2, SRSF5, SRSF7, SSBP2, SSBP3, SSX3, ST13, ST6GALNAC2, ST6GALNAC4, ST8SIA1, STAB1, STAR, STARD10, STC2, STEAP1, STIP1, STK10, STK17B, STK39, STOM, STRN3, STS, STX16, STX4, SULF1, SUMO2, SUSD2, SYNCRIP, SYNGR1, TAC1, TACR3, TAF15, TAF1D, TAGLN, TAP1, TAS2R19, TBC1D17, TBCE, TBP, TCAP, TCEA2, TCEAL7, TCEAL9, TCF12, TCF21, TCF25, TCF7, TCF7L2, TDG, TEKT2, TENM1, TEPSIN, TES, TFAM, TFPI, TFPI2, TFRC, TGFB1, TGFB2, TGFB3, TGFBI, TGFBR2, TGFBR3, TGIF1, THBD, THBS2, THRSP, THY1, TINAGL1, TIPRL, TK1, TLR4, TM2D2, TMCC1, TMCC3, TMED10, TMED7, TMEM106C, TMEM123, TMEM130, TMEM254, TMEM50B, TMOD1, TMPO, TMPRSS11D, TMPRSS2, TMX1, TNC, TNF, TNFAIP3, TNFAIP8, TNFRSF10B, TNFRSF19, TNFRSF21, TNFSF13, TNFSF9, TNNT3, TNP1, TOM1L1, TOMM20, TOP2A, TP53, TP73, TPCN2, TPM2, TPMT, TPSAB1, TPT1, TPX2, TRA2B, TRAF4, TRAF5, TRAF6, TRAM2, TRAPPC8, TREX1, TRIB1, TRIM25, TRIM35, TRIM45, TRIM8, TRIP12, TRIP13, TRIP4, TRIQK, TRPS1, TRPV4, TRPV6, TRUB1, TRUB2, TSC1, TSPAN32, TSPAN5, TSPAN8, TSPYL5, TTC28, TTF2, TTK, TUBA4A, TUBB, TUBB1, TUBB4B, TUBB6, TUBG1, TUFT1, TWF1, TWF2, TXNRD1, TYMS, TYW2, UAP1, UBA2, UBA3, UBAP1, UBASH3B, UBE2G1, UBE2H, UBE2J2, UBE2L3, UBL4B, UCK1, UCP3, UGP2, UGT2B17, UHRF1, UQCRB, USP16, USP22, UTP4, UTS2R, VAMP3, VASN, VASP, VAT1L, VCAM1, VCAN, VCL, VCPIP1, VDAC1, VDAC3, VEGFA, VEGFC, VEZF1, VHL, VIPR1, VKORC1L1, VNN1, VPS37C, VSNL1, WAS, WASHC3, WASL, WDHD1, WDR36, WDR73, WDR74, WDR82, WDR91, WFDC2, WIPF1, WIPI1, WNT3A, WNT5B, WRN, WSB1, WWC2, XCL1, XCR1, XPC, XPO7, YBX1, YPEL5, YWHAE, YWHAG, YWHAZ, YY1, ZBTB18, ZBTB20, ZBTB32, ZBTB7B, ZC3H11A, ZDHHC14, ZDHHC9, ZFAND1, ZFP36L1, ZFP36L2, ZIC1, ZMAT3, ZMYM3, ZNF124, ZNF174, ZNF256, ZNF35, ZNF367, ZNF521, ZNF532, ZNF569, ZNF778, ZNF808, ZPBP2, ZRANB1, ZWILCH, ZWINT
